Paper: PMC507879
Gene lists read by software from the paper's tables and supplementary files (Rummagene). Names were converted to human gene symbols, whatever the organism studied; row order is not kept.

Column: gb-2004-5-8-r54.nxml--Gene
Caption: [16]. We analyzed 45 IFN-induced proteins with known promoter sequences. As shown in Table **2**  Partial list of cis-DNA elements of IFN-induced proteinsACACAB2MG1P2GBP1GSA7IFIT1IFIT4ISG20KIAA0186KIAA1276LAMB1LOC151636MX1NMINUDT2OAS3PCMT1PRKRRPLP0STAT1UBE2L6
Genes (18): ACACA, ATG7, B2M, EIF2AK2, GBP1, IFIT1, IFIT3, ISG15, ISG20, LAMB1, MX1, NMI, NUDT2, OAS3, PCMT1, RPLP0, STAT1, UBE2L6
